Gene lists read by software from the paper's tables and supplementary files (Rummagene). Names were converted to human gene symbols, whatever the organism studied; row order is not kept.

Genes (6): CXCL1 CXCL8 IL1A IL1B TNFRSF1B TNFSF15
Column: 41467_2023_43274_MOESM3_ESM.xlsx-Fig_S1-Unnamed_1
Caption: Source Data

Paper: PMC10657413
